Paper: PMC3401455
Source: Rummagene, which extracts columns of genes from supplementary tables. Genes are given as human symbols even where the study used another organism, and not in the table's order.

Column: gks270.nxml--Genes
Caption: that mutations of these proteins can lead to predisposition to a variety of cancers (**Table 2**)  List of diseases linked to or associated with either recombination mediators or their interacting partners, synthetic lethality interactions are also shown (216,290,291)BRCA1BRCA2RAD54BRAD51BRAD51CBLMWRNRECQL4p53FANCMPALB2Potential associations with diseasesRAD51DMC1XRCC2XRCC3RAD51DDSS1
Genes (16): XRCC3, SEM1, RAD51B, XRCC2, BLM, DMC1, PALB2, RECQL4, WRN, RAD54B, BRCA2, RAD51D, RAD51, BRCA1, RAD51C, FANCM
